Source: Rummagene, which extracts columns of genes from supplementary tables. Genes are given as human symbols even where the study used another organism, and not in the table's order.

Genes (39): ADARB1, ALDH3B1, APOH, ATP10A, BCL2, BGN, CASP10, CCIN, CDK5R1, CYP2C8, CYP4F12, DDO, DRD2, FBXW12, FCN2, GDF2, GIT1, GUCA2B, HAPLN1, LDB3, LYL1, MAPK1, METTL1, MIIP, MKNK2, MRPL28, NTSR2, PCP4, PER2, PNOC, PRDM2, PTPRD, SCAF11, SCNN1D, SFTPB, SLC7A11, SMAP1, TRPM2, TUBGCP2
Column: emboj2011503s4.xls-MethylationExpression_severalEd-SYMBOL
Caption: Supplementary Table S6

Genes (39): ADARB1, ALDH3B1, APOH, ATP10A, BCL2, BGN, CASP10, CCIN, CDK5R1, CYP2C8, CYP4F12, DDO, DRD2, FBXW12, FCN2, GDF2, GIT1, GUCA2B, HAPLN1, LDB3, LYL1, MAPK1, METTL1, MKNK2, MRPL28, NPR3, NTSR2, PCP4, PER2, PNOC, PRDM2, PTPRD, SCAF11, SCNN1D, SFTPB, SLC7A11, SMAP1, TRPM2, TUBGCP2
Column: emboj2011503s4.xls-MethylationExpression_severalEd-Symbol; emboj2011503s4.xls-MethylationExpression_severalEd-SYMBOL_1
Caption: Supplementary Table S6

Genes (38): ADARB1, ALDH3B1, APOH, ATP10A, BCL2, BGN, CASP10, CCIN, CDK5R1, CYP2C8, CYP4F12, DDO, DRD2, FBXW12, FCN2, GIT1, GUCA2B, HAPLN1, LDB3, LYL1, MAPK1, METTL1, MIIP, MKNK2, MRPL28, NTSR2, PCP4, PER2, PNOC, PRDM2, PTPRD, SCAF11, SCNN1D, SFTPB, SLC7A11, SMAP1, TRPM2, TUBGCP2
Column: emboj2011503s4.xls-MethylationExpression_severalEd-Ensembl
Caption: Supplementary Table S6

Genes (32): ADARB1, ALDH3B1, ATP10A, BCL2, BGN, CASP10, CCIN, CDK5R1, CYP2C8, CYP4F12, DDO, DRD2, FBXW12, FCN2, GDF2, GIT1, GUCA2B, HAPLN1, LDB3, LYL1, METTL1, MIIP, MKNK2, NTSR2, PER2, PNOC, PTPRD, SCAF11, SCNN1D, SFTPB, TRPM2, TUBGCP2
Column: emboj2011503s4.xls-Tabelle1-SYMBOL
Caption: Supplementary Table S6

Genes (32): ADARB1, ALDH3B1, ATP10A, BCL2, BGN, CASP10, CCIN, CDK5R1, CYP2C8, CYP4F12, DDO, DRD2, FBXW12, FCN2, GDF2, GIT1, GUCA2B, HAPLN1, LDB3, LYL1, METTL1, MKNK2, NPR3, NTSR2, PER2, PNOC, PTPRD, SCAF11, SCNN1D, SFTPB, TRPM2, TUBGCP2
Column: emboj2011503s4.xls-Tabelle1-Symbol
Caption: Supplementary Table S6

Genes (238): ABCA8, ABCC12, ADAMTS8, ADARB1, ADGRG5, AKAP12, ALDH3B1, ALG12, AMY2A, ANKRD9, ANPEP, APOE, APOH, AQP3, AQP8, ARF5, ARHGDIB, ARHGEF19, ARL14, ARMC12, ASAH2, ASCL2, ATP10A, ATP5F1D, ATP6V1G3, B3GALT5, BCL2, BGN, BHLHA15, C3orf18, C4BPB, C5, CA3, CABP4, CASP10, CATSPERT, CAVIN2, CAVIN3, CCDC177, CCDC80, CCIN, CCM2L, CDCA7L, CDCP2, CDH22, CDH24, CDH26, CDK5R1, CDO1, CELA2A, CELA2B, CELA3A, CELA3B, CHAC1, CHST4, CKMT2, CLEC1A, CLEC4C, CLEC7A, CLPS, CMTM8, CNBD2, CNOT6, CNR1, CPA1, CPA2, CPA3, CPA4, CRCT1, CRHBP, CST5, CST9L, CTRB1, CTRL, CTSZ, CTTNBP2, CXCL17, CYB561, CYP2C8, CYP4F12, CYSLTR1, DDO, DDX52, DEFA1, DKK3, DRD2, EGF, EPS8L1, ERAS, FBP2, FBXO44, FBXW12, FCN2, FFAR2, FGF1, FGG, FOXA2, FSHR, FXYD4, GABRB3, GATM, GDF2, GIT1, GP1BB, GPHA2, GPR152, GRB10, GSTP1, GUCA2A, GUCA2B, HAMP, HAPLN1, HK1, HYI, IGSF6, INMT, ITGA2B, ITIH4, KCNE2, KCNJ1, KCNK16, KLK12, LCN1, LCN6, LDB3, LGALS2, LINGO2, LRRC15, LY6D, LYL1, MADD, MAMDC4, MAPK1, MED13L, METTL1, MIIP, MKNK2, MLANA, MLN, MPG, MRPL28, MT2A, MUC1, MUCL1, MYF6, MYH7, MYLK2, MYO16, NFAM1, NFKBIB, NIBAN1, NLRP14, NNMT, NPSR1, NR4A1, NTSR2, P2RY13, P2RY2, PAQR7, PAX4, PCK1, PCP4, PER2, PEX11G, PKN1, PLSCR4, PNLIP, PNLIPRP2, PNOC, POSTN, PRDM2, PROCA1, PRSS2, PRSS3, PSG1, PTPA, PTPRD, PUS7L, PWWP2B, PYY, RALGDS, RANBP1, RASIP1, RBP3, REG1A, RETNLB, RFLNA, RHOD, RILP, RNASE1, RPUSD3, SAA2, SAMD11, SCAF11, SCNN1D, SDCBP2, SDSL, SFTPB, SHISA4, SIRT6, SLC12A1, SLC17A4, SLC25A5, SLC35C1, SLC35D2, SLC39A12, SLC39A5, SLC51A, SLC5A7, SLC7A11, SMAP1, SNTB1, SNX33, SOX6, SPACA3, SPINK1, ST6GALNAC6, SULT1A2, SVBP, SYNC, TCIRG1, TFF2, TKFC, TMC8, TMPRSS2, TNMD, TPM3, TRPM2, TRPM8, TRPV6, TSPAN4, TUBGCP2, UNKL, VILL, VTN, WAS, ZIM2, ZNF436
Column: emboj2011503s2.xls-Table_S2_-_annotated_CpG_list-SYMBOL
Caption: Supplementary Table S2

Genes (173): ABCA8, ADAMTS8, ADARB1, AKAP12, ALDH3B1, ALG12, ANPEP, APOE, APOH, AQP3, AQP8, ARF5, ARHGDIB, ARL14, ASCL2, ATP10A, ATP5F1D, B3GALT5, BCL2, BGN, C3orf18, C4BPB, C5, CA3, CASP10, CAVIN2, CAVIN3, CCDC177, CCIN, CDH22, CDK5R1, CDO1, CELA2B, CELA3A, CELA3B, CHAC1, CHST4, CKMT2, CLEC1A, CLEC7A, CLPS, CNOT6, CNR1, CPA1, CPA2, CPA3, CPA4, CRCT1, CRHBP, CST5, CTRB1, CTRL, CTSZ, CYB561, CYP2C8, CYP4F12, CYSLTR1, DDO, DDX52, DEFA1, DKK3, DRD2, EGF, EPS8L1, FBP2, FBXW12, FCN2, FFAR2, FGF1, FGG, FOXA2, FSHR, GABRB3, GATM, GDF2, GIT1, GP1BB, GRB10, GSTP1, GUCA2B, HAMP, HAPLN1, HK1, HYI, IGSF6, ITGA2B, ITIH4, KCNE2, KCNJ1, KLK12, LCN1, LDB3, LGALS2, LRRC15, LY6D, LYL1, MADD, MAPK1, MED13L, METTL1, MIIP, MKNK2, MLANA, MLN, MPG, MRPL28, MT2A, MUC1, MYF6, MYH7, MYO16, NFKBIB, NNMT, NR4A1, NTSR2, P2RY13, P2RY2, PAX4, PCK1, PCP4, PER2, PKN1, PLSCR4, PNLIP, PNLIPRP2, PNOC, POSTN, PRDM2, PRSS2, PRSS3, PSG1, PTPA, PTPRD, PUS7L, PYY, RALGDS, RANBP1, RASIP1, RBP3, REG1A, RHOD, RNASE1, SAA2, SCAF11, SCNN1D, SFTPB, SIRT6, SLC12A1, SLC17A4, SLC35C1, SLC35D2, SLC5A7, SLC7A11, SMAP1, SNTB1, SPINK1, SULT1A2, SYNC, TCIRG1, TFF2, TKFC, TMPRSS2, TNMD, TPM3, TRPM2, TRPM8, TRPV6, TSPAN4, TUBGCP2, VILL, VTN, WAS, ZIM2
Column: emboj2011503s3.xls-Table_S3_revised-SYMBOL
Caption: Supplementary Table S5

Genes (177): ABCA8, ACSF2, ADAMTS8, ADARB1, AKAP12, ALDH3B1, ALG12, ANPEP, APOE, APOH, AQP3, AQP8, ARF5, ARHGDIB, ARL14, ASCL2, ATP10A, ATP5F1D, B3GALT5, BCL2, BGN, C3orf18, C4BPB, C5, CA3, CASP10, CAVIN2, CAVIN3, CCDC177, CCIN, CDH22, CDK5R1, CDO1, CELA2B, CELA3A, CELA3B, CHAC1, CHST4, CKMT2, CLEC1A, CLEC7A, CLPS, CNOT6, CNR1, CPA1, CPA2, CPA3, CPA4, CRCT1, CRHBP, CST5, CTRB1, CTRL, CTSZ, CYB561, CYP2C8, CYP4F12, CYSLTR1, DDO, DDX52, DEFA1, DKK3, DRD2, EGF, EPS8L1, FBP2, FBXW12, FCN2, FFAR2, FGF1, FGG, FOXA2, FSHR, GABRB3, GATM, GDF2, GINS1, GIT1, GP1BB, GRB10, GSTP1, GUCA2B, HAMP, HAPLN1, HK1, HYI, IGSF6, ITGA2B, ITIH4, KCNE2, KCNJ1, KLK12, LCN1, LDB3, LGALS2, LRRC15, LY6D, LYL1, MADD, MAPK1, MED13L, METTL1, MKNK2, MLANA, MLN, MPG, MRPL28, MT2A, MUC1, MYF6, MYH7, MYO16, NFKBIB, NNMT, NPR3, NR4A1, NTSR2, P2RY13, P2RY2, PAX4, PCK1, PCP4, PER2, PKN1, PLSCR4, PNLIP, PNLIPRP2, PNOC, POSTN, PRDM2, PRSS2, PRSS3, PSG1, PTPA, PTPRD, PUS7L, PYY, RALGDS, RANBP1, RASIP1, RBP3, REG1A, RHOD, RNASE1, SAA2, SCAF11, SCNN1D, SFTPB, SIRT6, SLC12A1, SLC17A4, SLC35C1, SLC35D2, SLC5A7, SLC7A11, SMAP1, SNTB1, SPINK1, SULT1A2, SYNC, TBC1D9B, TCIRG1, TFF2, TKFC, TMPRSS2, TNMD, TPM3, TRMT44, TRPM2, TRPM8, TRPV6, TSPAN4, TUBGCP2, VILL, VTN, WAS, ZIM2
Column: emboj2011503s3.xls-Table_S3_revised-Symbol
Caption: Supplementary Table S5

Paper: PMC3321176
